Paper: PMC4931581
Source: Rummagene, which extracts columns of genes from supplementary tables. Genes are given as human symbols even where the study used another organism, and not in the table's order.

Column: srep29171.nxml--Name
Caption: described previously56 and the primer sequences used for the real-time PCR are presented in **Table 2**  Sequences of primers employed for RT-PCRRunx2ALPCOL-IOCNBmi1SOD1SOD2SOD3GSRGPX1FLRGCCR6PLGF-2IGFBP7IL-15GAPDH
Genes (11): SOD1, SOD3, GPX1, IGFBP7, SOD2, IL15, GSR, BGLAP, CCR6, GAPDH, FSTL3
